Paper: PMC11294389
Gene lists read by software from the paper's tables and supplementary files (Rummagene). Names were converted to human gene symbols, whatever the organism studied; row order is not kept.

Column: 401_2024_2762_MOESM1_ESM.pdf-5-Antibody
Genes (11): PARP1 PINK1 MFN1 OPA1 MAP1LC3B TOMM20 VDAC1 MFN2 TIMM50 DNM1L GAPDH
